Paper: PMC9171028
Source: Rummagene, which extracts columns of genes from supplementary tables. Genes are given as human symbols even where the study used another organism, and not in the table's order.

Column: Table3.XLS-Supplementary_material_3-CCL16
Caption: Click here for additional data file
Genes (14): AKT1, B2M, CCL5, CD40, CD83, CHUK, CXCL10, DDX4, GPR146, HLA-E, IDO1, IL4R, PRF1, VSIR

Column: Table3.XLS-Supplementary_material_3-TPO
Caption: Click here for additional data file
Genes (13): AKT2, CD19, CD274, CD58, CXCL2, EIF2AK2, GZMA, HLA-A, IFIT1, IL6ST, LAG3, PLAT, SELP

Column: Table3.XLS-Supplementary_material_3-TGFBR2
Caption: Click here for additional data file
Genes (14): AHR, AKT3, CCND1, CD70, CD8B, CTLA4, CXCL3, ELK1, HLA-B, HLA-C, IFIT2, LGALS9, STAT1, TAP1

Column: Table3.XLS-Supplementary_material_3-CXCL2
Caption: Click here for additional data file
Genes (11): BCL2L1, CXCL10, CXCL6, FOS, HLA-C, ICOSLG, IFIT3, IL1R1, LGMN, PDCD1LG2, TNFRSF9

Column: Table3.XLS-Supplementary_material_3-CCL14
Caption: Click here for additional data file
Genes (12): CBL, CSF2RB, CXCL13, CXCL8, HLA-DQB1, ICOS, IKBKB, IRF7, NECTIN3, PLAUR, SLAMF1, TAP1

Column: Table3.XLS-Supplementary_material_3-TGFBR3
Caption: Click here for additional data file
Genes (11): AIM2, CBLB, CD80, CXCL9, HLA-DQB2, ICAM1, IKBKG, ISG20, SOCS3, TAP2, TNFSF14

Column: Table3.XLS-Supplementary_material_3-IL11RA
Caption: Click here for additional data file
Genes (10): CBLC, GNLY, HLA-DQA2, IL1B, JUN, MMP7, MX1, PDCD1LG2, STAT3, TNFSF15

Column: Table3.XLS-Supplementary_material_3-CCL11
Caption: Click here for additional data file
Genes (10): CCND1, GZMB, HLA-DQA1, ICAM1, IL6, MAP2K3, MX2, OSMR, TIGIT, TNFSF18

Column: Table3.XLS-Supplementary_material_3-IL4I1
Caption: Click here for additional data file
Genes (10): CCND2, CD70, HLA-A, IFNG, IL2RG, IRF1, MAP2K4, MX2, RSAD2, TNFSF4

Column: Table3.XLS-Supplementary_material_3-IL33
Caption: Click here for additional data file
Genes (10): CCND3, CXCL9, HLA-DMA, IFNGR1, IL12A, MAP2K6, NFKB1, TNFSF10, TNFSF8, TNFSF9

Column: Table3.XLS-Supplementary_material_3-CXCL12
Caption: Click here for additional data file
Genes (9): ANXA1, CISH, HLA-DOB, ICOSLG, IL12B, MAP3K1, NFKBIA, TNFSF9, TYK2

Column: Table3.XLS-Supplementary_material_3-CXCL10
Caption: Click here for additional data file
Genes (8): CLCF1, HLA-DRB1, IL13RA1, IRF1, KIR3DL1, MAP3K14, OLR1, TLR2

Column: Table3.XLS-Supplementary_material_3-BMPER
Caption: Click here for additional data file
Genes (8): CD86, CNTF, HFE, MAP3K7, PLA2G2D, PRF1, PTX3, TLR2

Column: Table3.XLS-Supplementary_material_3-BMP8A
Caption: Click here for additional data file
Genes (8): CNTFR, HLA-B, IFNGR2, ITGA2, MAPK14, PDCD1, RELA, STAT1

Column: Table3.XLS-Supplementary_material_3-CXCL11
Caption: Click here for additional data file
Genes (8): CREBBP, HLA-DRB5, IL10RB, LAIR1, MAPK8, MX1, TBX21, TNFAIP2

Column: Table3.XLS-Supplementary_material_3-IL21R
Caption: Click here for additional data file
Genes (6): CRLF2, HLA-DOA, HMOX1, IL6, MYD88, TNFRSF8

Column: Table3.XLS-Supplementary_material_3-IL17B
Caption: Click here for additional data file
Genes (6): CD276, CSF2, HLA-DPB1, IL1R2, NFKB1, TNFSF15

Column: Table3.XLS-Supplementary_material_3-TNFRSF9
Caption: Click here for additional data file
Genes (6): CSF2RA, HLA-DRA, IL3RA, NFKBIA, TIRAP, TNFRSF14

Column: Table3.XLS-Supplementary_material_3-ILF2
Caption: Click here for additional data file
Genes (5): CSF2RB, IDO2, IFNAR1, IL33, PGLYRP1

Column: Table3.XLS-Supplementary_material_3-CX3CR1
Caption: Click here for additional data file
Genes (5): CD276, CSF3, PPARA, PTGES, TNFRSF1A

Column: Table3.XLS-Supplementary_material_3-CCR8
Caption: Click here for additional data file
Genes (6): CD40, CSF3R, HLA-F, MYD88, RELA, TNFRSF12A

Column: Table3.XLS-Supplementary_material_3-TNFSF12
Caption: Click here for additional data file
Genes (6): ACVR1B, CSH1, HLA-G, SCARB1, TAB1, TNFRSF4

Column: Table3.XLS-Supplementary_material_3-CSF3
Caption: Click here for additional data file
Genes (6): CD14, CSF3R, CTF1, HLA-DMB, TLR3, TNFSF14

Column: Table3.XLS-Supplementary_material_3-TNFSF4
Caption: Click here for additional data file
Genes (6): BLNK, EP300, HHLA2, HLA-DPA1, ITGB3, TLR7

Column: Table3.XLS-Supplementary_material_3-BMP3
Caption: Click here for additional data file
Genes (5): CD244, EPO, IFIT3, REG1A, TRAF6

Column: Table7.xls-Supplementary_material_7-Gene; Table6.xls-Supplementary_material_6-Gene
Caption: Click here for additional data file
Genes (5): B2M, HLA-DPA1, HLA-DQA1, TAP1, TAP2

Column: Table2.XLS-Supplementary_material_2-CD22
Caption: Click here for additional data file
Genes (24): ABHD3, ACAP1, ACTN4, ADAM28, ADRM1, AICDA, AIM2, ASGR2, ATM, BACH2, CCR2, CD1A, CD4, CD83, CLEC4C, CMA1, EVI2B, IFNG, IL12RB2, IL17A, ITM2C, KLRC1, PDCD1, PMCH

Column: Table2.XLS-Supplementary_material_2-CYBB
Caption: Click here for additional data file
Genes (24): ADAM12, AHNAK, AHSA1, APOL3, BANK1, BIRC3, CASP3, CCNA2, CD14, CD180, CD1E, CD38, CD68, CFP, CXCL13, CXCR3, HSD17B11, IL17RA, KLRF1, LAIR2, LAMP3, MS4A2, TBX21, TMPRSS6

Column: Table2.XLS-Supplementary_material_2-FAM129C
Caption: Click here for additional data file
Genes (21): ADCY9, ARHGAP10, ASGR1, BLK, BRIP1, C1GALT1C1, C2CD4A, CASQ1, CCL1, CD2, CD79B, CDKN3, CLEC5A, CTLA4, CTSC, CXCR5, GZMB, KDM6B, SMAD2, THEMIS2, TPSAB1

Column: Table2.XLS-Supplementary_material_2-FCRL1
Caption: Click here for additional data file
Genes (19): AQP3, ATP10D, BLK, BTLA, C2CD4B, CCL20, CCT6B, CD1D, CD300E, CD86, CLCN5, CXCR6, CYBB, F13A1, GLYR1, IL3RA, LAPTM4B, MEGF9, STAT4

Column: Table2.XLS-Supplementary_material_2-FCRL3
Caption: Click here for additional data file
Genes (19): C3AR1, CA2, CCL4, CD19, CD37, CD38, CD79A, CXCR4, DARS1, ENPP1, FCER1G, FUCA1, GATA3, ICOS, IRF7, MNDA, PGGHG, TFRC, UPK3A

Column: Table2.XLS-Supplementary_material_2-FCRL5
Caption: Click here for additional data file
Genes (19): ACTG1, BMI1, CCL5, CCR5, CD3D, CD79B, DOCK9, DRC2, F5, FCER1A, FCGR2A, FCGR3B, GPNMB, IL12RB2, IL26, IRF8, MS4A1, NLRP12, RNF145

Column: Table2.XLS-Supplementary_material_2-FCRLA
Caption: Click here for additional data file
Genes (18): ANXA5, BZW2, CCNB1, CD160, CD3E, CEACAM3, EXOSC9, FCGR2B, FCRL1, FCRL4, FGF7, HS3ST2, LILRA4, LTA, NETO2, PADI4, TIGIT, TNFRSF17

Column: Table2.XLS-Supplementary_material_2-HDAC9
Caption: Click here for additional data file
Genes (17): ADAT2, ATP6V1B2, CCR7, CD3G, CD55, CD63, CSF2, EZH2, FCGR3A, FCRL3, FKBP4, IL17C, KLRD1, LGMN, MYC, PHEX, SELL

Column: Table2.XLS-Supplementary_material_2-HLA-DQA1
Caption: Click here for additional data file
Genes (17): CD69, CFL1, CFLAR, CHST2, COL4A1, DUSP2, FERMT3, GDE1, GLUD1, GNG7, HVCN1, IL17F, IRF4, MMP9, PLD4, RUNX2, TRANK1

Column: Table2.XLS-Supplementary_material_2-HVCN1
Caption: Click here for additional data file
Genes (16): CD8A, CMKLR1, CTLA4, CYLD, DAZAP2, ESCO2, GM2A, GPSM3, IL17RC, IL34, MICAL3, PRKCQ, PTCRA, RALGPS2, SORL1, TM4SF19

Column: Table2.XLS-Supplementary_material_2-KIAA0226
Caption: Click here for additional data file
Genes (13): CETN3, CTBS, DAPP1, ELMO2, ETS1, FCRL5, GUSB, IL17RE, IL18BP, NCOA4, NFE2L3, SOX5, SPIB

Column: Table2.XLS-Supplementary_material_2-NCF1
Caption: Click here for additional data file
Genes (12): CSE1L, EXO1, FCRL6, FYN, HLA-DOB, IL1RN, IL23A, IL4R, LIMA1, NEFL, SIRPG, STAT5A

Column: Table2.XLS-Supplementary_material_2-NCF1B
Caption: Click here for additional data file
Genes (12): EXOC6, FLT3LG, GEMIN6, GLIPR1, HIVEP2, IL1R2, ILDR1, ITGAL, LPXN, NOL11, PDGFRL, STAT5B

Column: Table2.XLS-Supplementary_material_2-P2RY10
Caption: Click here for additional data file
Genes (13): GNLY, GSS, GZMM, IARS1, ICOS, IL2RG, ITGAM, LONRF3, MARCKSL1, NTRK1, PNOC, PTGS1, TLR9

Column: Table2.XLS-Supplementary_material_2-SP100
Caption: Click here for additional data file
Genes (12): CCL5, FCRL2, GPT2, HAPLN3, HSDL2, IFITM2, ITK, MBP, PARVG, RARA, REPS1, SH2D6

Column: Table2.XLS-Supplementary_material_2-TXNIP
Caption: Click here for additional data file
Genes (12): BACH2, GZMA, HLA-DMB, HTATIP2, ITGB1, KIF11, LCK, MMP15, PSAP, RNF128, SCG2, TNIP2

Column: Table2.XLS-Supplementary_material_2-STAP1
Caption: Click here for additional data file
Genes (12): ABCA1, CAVIN2, CR2, FKBP1A, GZMH, HLA-DPA1, ITGB2, KNTC1, PNPLA6, PTGER2, SIGLEC1, TRAF3IP3

Column: Table2.XLS-Supplementary_material_2-TAGAP
Caption: Click here for additional data file
Genes (12): ABCB1, CD86, GZMK, HLA-DPB1, KLF5, NUF2, PTGES2, SIGLEC14, TCL1A, TIGIT, TMBIM6, TNFRSF11A

Column: Table2.XLS-Supplementary_material_2-ZCCHC2
Caption: Click here for additional data file
Genes (12): ADAMTS12, AKNA, CCR8, IFI16, IL2RB, LSP1, MAL, PQBP1, PRC1, S100A8, SIGLEC6, TOX4

Column: Table2.XLS-Supplementary_material_2-Unnamed_21
Caption: Click here for additional data file
Genes (12): ANK1, ARHGAP25, LCK, LILRB1, LIME1, LTA, NDUFB9, PSAT1, S100A9, TAL1, TEX264, UBA52

Column: Table2.XLS-Supplementary_material_2-Unnamed_22
Caption: Click here for additional data file
Genes (11): ANKRD22, CCL21, DOK2, IKZF1, LTK, MPZL1, PKM, RGS1, SLC35F2, TFEC, ULBP1

Column: Table2.XLS-Supplementary_material_2-Unnamed_23
Caption: Click here for additional data file
Genes (9): B3GALT2, CD27, CD6, IL21R, NFKBIA, NKG7, RTKN2, SFXN3, TIPIN

Column: Table2.XLS-Supplementary_material_2-Unnamed_24
Caption: Click here for additional data file
Genes (9): AHCYL1, CAMTA1, CD38, PAG1, PIK3IP1, SAMSN1, SETD7, SIRPG, TPK1

Column: Table2.XLS-Supplementary_material_2-Unnamed_25
Caption: Click here for additional data file
Genes (9): CCR9, CLEC17A, LAX1, PTRH2, SELL, SIK1, SMAD4, SOCS2, UQCRB

Column: Table2.XLS-Supplementary_material_2-Unnamed_26
Caption: Click here for additional data file
Genes (9): CD40, CLEC9A, ETV7, PLEK, STX4, TIMM13, TRAT1, TRIB2, USP9Y

Column: Table2.XLS-Supplementary_material_2-Unnamed_27
Caption: Click here for additional data file
Genes (6): BCL2L1, PIK3CD, PTGDR2, TRADD, WIPF1, ZAP70

Column: Table2.XLS-Supplementary_material_2-Unnamed_28
Caption: Click here for additional data file
Genes (5): IFT80, RRAGB, SLAMF1, VIM, ZCRB1

Column: Table1.XLS-Supplementary_material_1-id
Caption: Click here for additional data file
Genes (24): B2M, HFE, HLA-A, HLA-B, HLA-C, HLA-DMA, HLA-DMB, HLA-DOA, HLA-DOB, HLA-DPA1, HLA-DPB1, HLA-DQA1, HLA-DQA2, HLA-DQB1, HLA-DQB2, HLA-DRA, HLA-DRB1, HLA-DRB5, HLA-E, HLA-F, HLA-G, TAP1, TAP2, TAPBP
